Source: Rummagene, which extracts columns of genes from supplementary tables. Genes are given as human symbols even where the study used another organism, and not in the table's order.

Genes (35): ABL1 AKT1 ALB AR CASP3 CCNA2 CDA CDK2 CDK9 CHEK1 DCK DHFR EIF4E ELANE F2 HDAC1 HRAS HSP90AA1 IGF1R IL2 JAK2 KDR KIT LCK MAP2K1 MME MMP9 PARP1 PIM1 RARA SRC STAT1 SULT2B1 VDR XIAP
Column: Table_4.XLSX-Sheet1-Unnamed_1
Caption: including AKT1, ALB, CASP3, SRC, MMP9, IL2, HRAS, CCNA2, STAT1, HSP90AA1 (Figure 2D and **Supplementary Table 4**)  Click here for additional data file

Genes (36): ABL1 AKT1 ALB AR CASP3 CCNA2 CDA CDK2 CDK9 CHEK1 DCK DHFR EIF4E ELANE F2 HDAC1 HRAS HSP90AA1 IGF1R IL2 JAK2 KDR KIT LCK MAN1B1 MAP2K1 MME MMP9 PARP1 PIM1 RARA SRC STAT1 SULT2B1 VDR XIAP
Column: Table_3.XLSX-Sheet1-the_overlapping_targets_among_CDM_ASA_and_diseases
Caption: Ultimately, 36 targets of CDM and ASA against AML-MDS were collected (Figure 2A and **Supplementary Table 3**)  Click here for additional data file

Genes (1694): A2M ABCB1 ABCB11 ABCB7 ABCC1 ABCG2 ABCG8 ABL1 ABRAXAS1 ACD ACHE ACP1 ACP5 ACSL6 ACTB ACTG1 ACTRT3 ADA ADA2 ADAM8 ADIPOQ ADPRH AFDN AFF1 AGO2 AHSG AHSP AIFM1 AKAP12 AKAP8L AKT1 ALAS2 ALB ALDH1A1 ALDH2 ALK ALPG ALPP AMACR AMBP ANG ANGPT1 ANGPT2 ANKRD26 ANPEP ANXA2 ANXA5 ANXA7 ANXA8 AOPEP APAF1 APIP APOE AR ARFRP1 ARG1 ARHGAP26 ARHGAP45 ARHGEF1 ARHGEF12 ARID1A ARRB1 ASXL1 ASXL2 ASXL3 ATAD5 ATG10 ATG12 ATG2B ATG3 ATG5 ATG7 ATM ATOX1 ATP12A ATP4A ATP5IF1 ATP7A ATR ATRIP ATRX AURKA AURKB AURKC AXL AZGP1 B2M BAALC BACH1 BACH2 BAMBI BAP1 BARD1 BAX BBC3 BCAP31 BCHE BCL2 BCL2L1 BCL2L10 BCL2L11 BCL2L2 BCL6 BCOR BCORL1 BCR BECN1 BGLAP BGN BHLHE40 BID BIRC2 BIRC3 BIRC5 BIRC7 BLM BLNK BLZF1 BMI1 BMP4 BMP6 BMX BNC2 BOK BOP1 BRAF BRCA1 BRCA2 BRCC3 BRD2 BRD3 BRD4 BRD8 BRDT BRIP1 BSG BTK BUB1 BUB1B BUB3 BYSL C1GALT1C1 C3 C5 CA1 CABIN1 CALCA CALR CAMP CARD16 CARTPT CASP1 CASP2 CASP3 CASP5 CASP6 CASP8 CASP9 CBFA2T2 CBFA2T3 CBFB CBL CBLB CBLC CBS CBX4 CCDC28A CCL3 CCL5 CCN1 CCNA1 CCNA2 CCNC CCND1 CCND2 CCND3 CCR5 CCR6 CD14 CD160 CD177 CD19 CD1A CD2 CD200 CD22 CD226 CD24 CD244 CD247 CD27 CD274 CD28 CD33 CD34 CD38 CD3D CD3E CD3G CD4 CD40 CD40LG CD44 CD46 CD47 CD48 CD5 CD52 CD55 CD59 CD63 CD68 CD69 CD7 CD70 CD79A CD80 CD83 CD84 CD86 CD8A CD96 CD99 CDA CDAN1 CDC20 CDC25C CDC45 CDC5L CDC6 CDCA5 CDCA7 CDH1 CDH5 CDIN1 CDK1 CDK10 CDK2 CDK4 CDK6 CDK9 CDKN1A CDKN1B CDKN1C CDKN2A CDKN2B CDKN2C CDKN2D CDKN3 CEBPA CEBPB CEBPE CENPE CENPS CEP43 CEP57 CEP70 CFLAR CHEK1 CHEK2 CHFR CHGA CHI3L1 CHIC2 CHST9 CHUK CIITA CIMAP2 CIP2A CISH CKAP2 CLEC10A CLEC12A CLIC1 CLK4 CLPB CLPTM1L CLSPN CMA1 CNOT8 CNTLN COIL COL1A2 COL3A1 COLEC10 CP CPN1 CPQ CPT1A CPT2 CR1 CRAT CRBN CREB1 CREBBP CREBL2 CRKL CRP CSDE1 CSF1 CSF1R CSF2 CSF2RA CSF3 CSF3R CSK CSNK1A1 CSRP1 CTAG1B CTBP1 CTC1 CTCF CTLA4 CTNNA1 CTNNB1 CTRL CTSG CUL4A CUL4B CUX1 CX3CL1 CX3CR1 CXCL10 CXCL12 CXCL8 CXCR1 CXCR2 CXCR4 CXXC4 CXXC5 CYBB CYCS CYP1A1 CYP2B6 CYP2C19 CYP2E1 CYP3A4 CYP3A5 DAB2 DAPK1 DAXX DCK DCLRE1A DCLRE1B DCLRE1C DCTN4 DDB1 DDB2 DDIT3 DDR1 DDX10 DDX11 DDX41 DDX43 DEF8 DEK DGAT1 DGKG DHFR DHODH DHX34 DIABLO DIAPH1 DIAPH3 DICER1 DIDO1 DIMT1 DIPK1A DISP1 DKC1 DLK1 DLL1 DLX4 DMTF1 DNA2 DNAJC18 DNAJC21 DNASE1 DNM1L DNMT1 DNMT3A DNMT3B DNTT DOCK4 DOK2 DOT1L DPAGT1 DPM1 DPYSL3 DRC9 DROSHA DUSP1 DYSF E2F1 E2F2 E2F4 ECI2 ECSCR EEA1 EED EFL1 EFNA5 EGF EGFR EGR1 EHMT2 EIF2AK2 EIF4E EIF4EBP1 EIF6 ELANE ELL ELN EMD EME1 EME2 EMG1 EMSY ENDOG ENG ENPP3 EP300 EPB41 EPHA3 EPHB4 EPHX1 EPO EPOR ERBB2 ERBB3 ERCC1 ERCC2 ERCC4 ERCC6 ERCC6L2 ERG ERN1 ESCO1 ESCO2 ESPL1 ESR1 ETF1 ETNK1 ETS1 ETV1 ETV6 ETV7 EVPL EWSR1 EXO1 EYA2 EZH2 F2 F2R F3 F5 FAAP100 FAAP20 FAAP24 FADD FADS2 FAM114A2 FAM13B FAM53C FAN1 FANCA FANCB FANCC FANCD2 FANCD2OS FANCE FANCF FANCG FANCI FANCL FANCM FAS FASLG FAXDC2 FBH1 FBL FBXL5 FBXW7 FCER2 FCGR1A FCGR3A FCGR3B FECH FEN1 FER FERMT3 FES FGA FGF1 FGF2 FGFR1 FGFR3 FGR FHIT FHL2 FIBP FIP1L1 FLI1 FLNA FLT1 FLT3 FLT3LG FLT4 FLVCR1 FMN1 FN1 FOLR1 FOS FOXH1 FOXM1 FOXO1 FOXO3 FOXP1 FOXP3 FPR1 FRYL FTH1 FTL FTMT FUT4 FXN FYN FZD9 G3BP1 G6PC3 G6PD GAB1 GAB2 GALNT2 GAPDH GAR1 GART GAS2L3 GATA1 GATA2 GATA3 GATD3 GDF11 GDF15 GFI1 GFI1B GGT1 GH1 GIGYF1 GINS1 GJA4 GLI1 GLIPR1 GMPS GNAS GNB1 GNPTAB GOT1 GP1BA GP6 GPX3 GRB2 GRHL2 GRID1 GSK3A GSK3B GSKIP GSTA1 GSTA2 GSTM1 GSTP1 GSTT1 GTF2I GTPBP10 GYPA GYPB GYPC GYS1 GZMB H2AC13 H2AC16 H2AC17 H2AC18 H2AC8 H2AX H2BC21 H3-3A H3-4 H3-7 H4C1 H4C11 H4C12 H4C13 H4C14 H4C15 H4C2 H4C3 H4C4 H4C5 H4C6 H4C8 H4C9 HAMP HAVCR2 HAX1 HBA2 HBB HBG1 HDAC1 HDAC2 HDAC6 HDAC8 HDAC9 HDC HEATR1 HELLS HELQ HEPACAM2 HERC2 HES1 HFE HGF HIF1A HINT1 HIP1 HIPK2 HLA-A HLA-B HLA-C HLA-DPB1 HLA-DQB1 HLA-DRB1 HLA-DRB4 HLA-E HLA-G HLTF HMGA2 HMGB1 HMGN1 HMHB1 HMMR HMOX1 HNF1A HNRNPA0 HNRNPA1 HNRNPA2B1 HNRNPK HORMAD1 HOXA1 HOXA10 HOXA11 HOXA13 HOXA5 HOXA7 HOXA9 HOXB4 HOXD13 HP HPRT1 HPSE HRAS HSD11B2 HSP90AA1 HSPA1B HSPA4 HSPA5 HSPA8 HSPA9 HSPB1 HSPD1 HSPH1 HTT HUS1 ICAM1 ICAM2 ICOSLG ID1 ID2 ID4 IDH1 IDH2 IDO1 IDS IDUA IER3 IFI27 IFNA1 IFNA2 IFNAR2 IFNB1 IFNG IFRD1 IGF1 IGF1R IGF2 IGF2R IGFBP3 IKBKB IKBKG IKZF1 IKZF3 IL10 IL11 IL12A IL12B IL13 IL15 IL17A IL18 IL18R1 IL1A IL1B IL1R1 IL1RAP IL1RAPL2 IL1RN IL2 IL23R IL27RA IL2RA IL2RB IL3 IL32 IL3RA IL4 IL5 IL6 IL6R IL7 IL7R IL9 ILDR1 ILK INPP4A INPP5D INTS6 IRAK4 IRF1 IRF2 IRF3 IRF4 IRF8 IRS2 ISCU ITGA2 ITGA2B ITGA5 ITGAL ITGAM ITGAX ITGB1 ITGB2 ITGB3 ITK JAGN1 JAK1 JAK2 JAK3 JARID2 JDP2 JTB JUN JUNB JUND KAT6A KCNH1 KCNH2 KCNN4 KDM1A KDM2B KDM3B KDM4C KDM5A KDM5D KDM6A KDM6B KDR KIF20A KIF23 KIFC2 KIR2DL1 KIR2DL2 KIR2DL3 KIR2DL4 KIR2DL5A KIR2DS1 KIR2DS2 KIR2DS3 KIR2DS4 KIR2DS5 KIR3DL1 KIR3DL2 KIR3DL3 KIR3DS1 KIT KITLG KLF1 KLF11 KLF4 KLF5 KLHL3 KLRC1 KLRC2 KLRD1 KLRG1 KLRK1 KMT2A KMT2B KMT2C KMT2D KMT2E KRAS KRT1 KRT10 KRT13 KRT16 KTN1 L3MBTL1 LAG3 LAMP2 LARP1 LAT LBR LCAT LCK LCOR LDLR LDLRAP1 LEF1 LEMD2 LEMD3 LEP LEPR LGALS4 LIF LIG1 LIG4 LIN28B LMNA LMNB1 LMNB2 LMO2 LOC102723407 LPP LRG1 LRRC56 LRRTM2 LSG1 LSR LTA LTF LTV1 LUC7L2 LYL1 LYLDT1 LYN LYST LYZ LZTR1 MACROD1 MACROH2A1 MAD1L1 MAD2L1 MAD2L2 MAGEA1 MAGEA10 MAGEA11 MAGEA2 MAGEA2B MAGEA3 MAGEA4 MAGEA6 MAGEA8 MAGEA9 MAML2 MAN1B1 MAP2K1 MAP2K7 MAP3K7 MAPK1 MAPK14 MAPK3 MAPK8 MAPK9 MAPKAPK2 MAPRE3 MATK MATR3 MBD4 MBOAT2 MC1R MCAM MCL1 MCM10 MCM2 MCM6 MCM8 MCM9 MDC1 MDH2 MDM2 MDM4 MECOM MEFV MEIS1 MEN1 METAP1 METTL3 MFF MGMT MICB MIF MITF MKI67 MLF1 MLF2 MLH1 MLKL MLLT1 MLLT10 MLLT11 MLLT3 MME MMP1 MMP2 MMP8 MMP9 MMUT MN1 MNDA MNX1 MOSPD2 MPG MPL MPO MRAS MRE11 MRGPRX2 MRPL36 MRPL46 MRTO4 MS4A1 MSBP2 MSH2 MSH3 MSH4 MSH6 MSI2 MSN MST1R MT-CO1 MT-CO2 MTAP MTHFR MTMR11 MTOR MTR MTRR MUC1 MUC12 MUC13 MUC15 MUC16 MUC17 MUC19 MUC2 MUS81 MVK MVP MYB MYBL2 MYC MYCN MYD88 MYH11 MYH9 MYL12A MYL9 MYNN MYO18A MYOT MYSM1 NACA NAF1 NAGS NAIP NANOG NAP1L2 NAT2 NBAS NBEAL2 NBN NCAM1 NCOA2 NCOR1 NCOR2 NCR1 NCR2 NCR3 NDUFA1 NEK2 NF1 NFATC2 NFE2 NFE2L2 NFKB1 NFKB2 NFKBIA NFS1 NFU1 NGFR NHEJ1 NHP2 NIP7 NIPBL NKIRAS1 NKX2-1 NLRP1 NLRP3 NMD3 NME1 NME4 NNAT NOB1 NOD2 NOL11 NOP10 NOP56 NOP58 NOS2 NOTCH1 NOTCH2 NOX4 NPM1 NPPB NQO1 NQO2 NR0B2 NR4A1 NR4A2 NR4A3 NRAS NRP1 NSD1 NSF NSMAF NSMCE3 NT5C2 NT5E NTRK1 NUCLEOLIN NUMB NUP133 NUP214 NUP88 NUP98 NXF1 NXF2 OGG1 OGT OIP5 OR4D2 ORC2 ORC4 ORC5 OSM P2RX7 P2RY1 P2RY12 PAFAH1B1 PAIP2 PAK1IP1 PALB2 PARK7 PARN PARP1 PARP2 PAX5 PBX1 PCBP1 PCM1 PCNA PCSK9 PDCD1 PDCD1LG2 PDCD6 PDE4A PDGFRA PDGFRB PDLIM4 PDLIM5 PECAM1 PERM1 PF4 PFAS PFN1 PGD PGK1 PHF6 PIAS4 PICALM PIEZO1 PIF1 PIGA PIGN PIK3CA PIK3CD PIK3CG PIM1 PIWIL2 PKM PLA2G4A PLAGL2 PLBD2 PLCB1 PLEK PLK1 PLK2 PLK4 PLRG1 PMAIP1 PML PMS2 PNO1 PNP PNPLA5 POGLUT1 POLA1 POLD3 POLE POLE2 POLE3 POLE4 POLH POLI POLL POLN POLQ POLR1A POLR1D POLR2A POLR3A POSTN POT1 POU5F1 PPARG PPBP PPIC PPP2CA PRAM1 PRAME PRDM10 PRDM16 PRDM2 PRDM8 PRDX2 PRF1 PRIMPOL PRKAA1 PRKCA PRKDC PRKG1 PRKN PRL PRND PROB1 PRODH PROM1 PRPF19 PRPF40B PRPF8 PRRX1 PSAP PSIP1 PSMA7 PSMD4 PSMD5 PSMG2 PSPC1 PTBP3 PTCH1 PTEN PTGS2 PTK2 PTK2B PTP4A2 PTPA PTPN11 PTPN13 PTPN22 PTPN6 PTPN7 PTPRC PTS PURA PURB PUS1 PUS7 PYCARD RAB27A RABEP1 RAC2 RAD17 RAD18 RAD21 RAD50 RAD51 RAD51AP1 RAD51B RAD51C RAD51D RAD52 RAD9A RAET1L RAF1 RALA RALGDS RALY RAN RANBP2 RAP1A RAP1B RAP1GAP RAP1GDS1 RARA RARB RARS1 RASA1 RASA2 RASA4 RASGRP4 RASSF1 RB1 RBBP8 RBFOX1 RBM10 RBM15 RBM19 RBX1 RECK RECQL RECQL4 RECQL5 REEP2 REL RETN REV1 REV3L RFWD3 RHBDF2 RHD RHOA RING1 RIOK2 RIPK1 RIT1 RMI1 RMI2 RMND5B RNF168 RNF2 RNF8 RNLS ROBO1 ROBO2 ROS1 RPA2 RPF1 RPL10A RPL11 RPL12 RPL13A RPL14 RPL15 RPL18 RPL19 RPL21 RPL22 RPL22L1 RPL23 RPL23A RPL26 RPL27 RPL27A RPL28 RPL29 RPL3 RPL30 RPL31 RPL35 RPL35A RPL36 RPL36A RPL36AL RPL37 RPL38 RPL39 RPL3L RPL4 RPL5 RPL6 RPL7 RPL7A RPL9 RPLP1 RPN1 RPN2 RPS10 RPS10-NUDT3 RPS11 RPS13 RPS14 RPS15 RPS15A RPS16 RPS17 RPS18 RPS19 RPS2 RPS20 RPS23 RPS24 RPS25 RPS26 RPS27 RPS27A RPS27L RPS28 RPS29 RPS3 RPS3A RPS4X RPS5 RPS6 RPS6KA1 RPS6KB1 RPS7 RPS8 RPS9 RPSA RRAS RRAS2 RRM1 RRM2 RRM2B RSL24D1 RTEL1 RUNX1 RUNX1T1 RUNX2 RUNX3 RUVBL2 RYK S100A8 S100A9 SALL4 SAMD9 SAMD9L SAP30L SBDS SCD SDHB SEC23B SEC61A1 SELE SELENOP SELL SELP SEMA3A SEMA3B SEPTIN2 SEPTIN9 SERPINA3 SERPINB1 SERPINB10 SERPINB2 SERPINC1 SERPINE1 SET SETBP1 SETD2 SETMAR SF3B1 SF3B2 SFRP1 SGCD SH2B3 SH2D1A SH3GL1 SHH SHOC2 SHQ1 SIGLEC5 SIPA1 SIRT1 SKI SKIC2 SLAMF1 SLAMF6 SLC11A2 SLC12A6 SLC12A9 SLC16A1 SLC17A5 SLC19A1 SLC22A2 SLC22A5 SLC25A37 SLC29A1 SLC36A1 SLC36A2 SLC36A3 SLC66A1 SLC7A5 SLIT1 SLPI SLX1A SLX1B SLX4 SMAD2 SMAD4 SMAD5 SMAD7 SMARCAL1 SMARCB1 SMARCD2 SMC1A SMC3 SMIM3 SMIM32 SMPD3 SNAI1 SNAP23 SNRPN SNU13 SNX5 SNX6 SOCS1 SOCS2 SOD2 SOS1 SOS2 SOX17 SOX2 SOX7 SPAG6 SPARC SPATA24 SPATA33 SPECC1 SPHK1 SPI1 SPINT2 SPIRE2 SPN SPO11 SPRED1 SPTAN1 SRC SRCAP SRF SRP54 SRP72 SRRT SRSF2 SSBP1 SST SSTR2 STAG2 STAG3 STAP1 STAT1 STAT3 STAT4 STAT5A STAT5B STING1 STK4 STMN1 STN1 STUB1 STX11 STX18 STX3 STX4 STX7 STXBP2 STXBP3 STYK1 SUGP1 SULT2B1 SUMO1 SUN1 SUV39H1 SUZ12 SYK SYNE1 TAC1 TAF7L TAFA4 TAL1 TBX21 TCEA3 TCF12 TCF3 TCF4 TCF7 TCHP TCIM TCIRG1 TCL1A TCOF1 TEC TEK TEN1 TENT4A TENT4B TERF1 TERF2 TERF2IP TERT TET1 TET2 TET3 TEX14 TF TFR2 TFRC TGFA TGFB1 TGFB2 TGFBR1 TGFBR2 TGIF1 TGM1 TGM6 THBD THBS1 THPO THY1 TIE1 TIFAB TIGIT TIMP1 TINF2 TJP1 TK1 TKT TLN1 TLR2 TLR4 TLR8 TLR9 TM7SF2 TM9SF4 TMEM45A TMPO TNF TNFRSF10A TNFRSF10B TNFRSF10C TNFRSF10D TNFRSF1A TNFRSF1B TNFRSF6B TNFRSF8 TNFRSF9 TNFSF10 TNFSF11 TNFSF14 TNFSF9 TNIP1 TNKS TOP1 TOP2A TOPBP1 TP53 TP53BP1 TP63 TP73 TPMT TPSAB1 TRA TRADD TRAF2 TRAF6 TRB TRD TRIB1 TRIB2 TRIB3 TRIM22 TRIM24 TRIM33 TRIP11 TRIP13 TRIP6 TRPC7 TRUB1 TRUB2 TSPAN32 TSPAN33 TSPAN7 TSR1 TSR2 TTF1 TTF2 TTLL3 TUBB TUBG1 TUG1 TUT1 TWIST1 TXN TXNL4A TYK2 TYMS U2AF1 U2AF1L4 U2AF2 UBE2D1 UBE2D2 UBE2D3 UBE2G1 UBE2I UBE2N UBE2T UBE2V2 UCK1 UFSP1 UHMK1 UIMC1 UNC13B UNC13D UQCRFS1 UROS USB1 USF2 USP1 USP16 USP42 UTP4 UTY VAMP4 VAMP7 VAMP8 VAV1 VCAM1 VCL VDR VEGFA VEGFC VHL VIM VPS45 VRK2 VTI1B VWF WAS WDR48 WNT1 WRAP53 WRN WT1 XBP1 XIAP XPA XPO1 XRCC1 XRCC2 XRCC3 XRCC4 XRCC5 XRCC6 YBX1 YBX2 YWHAB YWHAE YWHAQ ZAN ZAP70 ZBTB16 ZBTB17 ZBTB32 ZCCHC8 ZFP91 ZFPM2 ZMAT4 ZMYM2 ZMYND10 ZMYND11 ZNF23 ZNF276 ZRSR2
Column: Table_2.XLSX-MDS-Targets_of_Myelodysplastic_Syndromes_MDS
Caption: 607 overlapping targets of MDS, AML and AML-MDS were obtained from the GeneCards database (**Supplementary Table 2**)  Click here for additional data file

Genes (487): ABCB1 ABCC1 ABCG2 ABL1 ACP1 ACTB AFDN AFF1 AGO2 AKT1 ALB ALDH1A1 ALK ANGPT1 ANGPT2 ANKRD26 ANPEP ANXA5 ANXA8 APOE AR ARHGAP26 ARHGEF1 ASXL1 ATM AURKB AXL B2M BAALC BCL2L1 BCL2L11 BCL2L2 BCL6 BCOR BCORL1 BCR BHLHE40 BMI1 BRAF BRCA1 BRCA2 BRD2 BRD3 BRD4 BRDT BTK C3 C5 CABIN1 CALCA CALR CAMP CARTPT CASP3 CASP8 CASP9 CBFA2T2 CBFA2T3 CBFB CBL CCL3 CCL5 CCNA2 CCND1 CCR5 CCR6 CD14 CD19 CD2 CD22 CD226 CD24 CD274 CD28 CD33 CD34 CD38 CD4 CD40LG CD44 CD46 CD47 CD48 CD5 CD55 CD7 CD79A CD80 CD86 CD8A CD96 CDA CDAN1 CDH1 CDIN1 CDK1 CDK2 CDK4 CDK6 CDK9 CDKN1A CDKN1B CDKN2A CDKN2B CDKN3 CEBPA CEBPB CEBPE CEP70 CHEK1 CHEK2 CHIC2 CLEC12A COLEC10 CPT1A CREB1 CREBBP CRP CSF1 CSF1R CSF2 CSF3 CSF3R CTCF CTLA4 CTNNB1 CXCL10 CXCL12 CXCL8 CXCR4 CYCS DCK DDX41 DEK DHFR DIABLO DIAPH3 DICER1 DNAJC21 DNMT1 DNMT3A DNMT3B DNTT DOT1L EGF EGFR EGR1 EIF4E EIF4EBP1 EIF6 ELANE ELL ELN EP300 EPO EPOR ERBB2 ERCC6 ERCC6L2 ESR1 ETV6 EVPL EWSR1 EZH2 F2 F3 FANCA FANCC FAS FASLG FBXW7 FCGR1A FCGR3A FCGR3B FER FGA FGF2 FGFR1 FHL2 FIP1L1 FLT1 FLT3 FLT3LG FN1 FOS FOXO1 FOXO3 FOXP3 FTL FUT4 G6PC3 G6PD GAPDH GAS2L3 GATA1 GATA2 GATA3 GFI1 GH1 GMPS GRB2 GYPA GYPC H2AC18 H3-7 H4C1 H4C11 H4C12 H4C13 H4C14 H4C15 H4C2 H4C3 H4C4 H4C5 H4C6 H4C8 H4C9 HAVCR2 HAX1 HBA2 HBB HDAC1 HDAC2 HDAC6 HDAC9 HDC HGF HIF1A HLA-A HLA-B HLA-C HLA-DPB1 HLA-DQB1 HLA-DRB1 HMOX1 HOXA10 HOXA5 HOXA7 HOXA9 HP HRAS HSP90AA1 ICOSLG IDH1 IDH2 IFNA1 IFNB1 IFNG IGF1 IGF1R IKZF1 IL10 IL15 IL17A IL18R1 IL1A IL1B IL1R1 IL1RN IL2 IL3 IL3RA IL4 IL6 IL6R IL7 IL7R IRF8 ITGA2B ITGAL ITGAM ITGAX ITGB3 JAK1 JAK2 JAK3 JUN KAT6A KDM1A KDM4C KDM5A KDM6A KDR KIF23 KIR2DL1 KIR2DL2 KIR2DL3 KIR2DL5A KIR2DS1 KIR2DS2 KIR2DS3 KIR2DS4 KIR2DS5 KIR3DL1 KIR3DS1 KIT KITLG KLF1 KLF4 KLRC1 KLRC2 KLRD1 KLRK1 KMT2A KMT2C KMT2D KMT2E KRAS LCK LCOR LMO2 LOC102723407 LPP LSR LUC7L2 LYL1 LYN MAN1B1 MAP2K1 MAP2K7 MAPK1 MAPK3 MAPK8 MATK MCL1 MDM2 MECOM MEIS1 METTL3 MKI67 MLF1 MLLT1 MLLT10 MLLT3 MME MMP9 MN1 MPL MPO MRPL46 MTHFR MTOR MUC16 MVP MYB MYC MYCN MYH11 NANOG NBN NCAM1 NCOA2 NCOR1 NCOR2 NCR1 NCR2 NCR3 NF1 NOD2 NOTCH1 NPM1 NPPB NRAS NSD1 NSMCE3 NTRK1 NUCLEOLIN NUP214 NUP98 PARP1 PAX5 PBX1 PCM1 PDGFRA PDGFRB PERM1 PHF6 PICALM PIK3CA PIM1 PLAGL2 PLK1 PMAIP1 PML POU5F1 PRAM1 PRAME PRDM10 PRF1 PRODH PROM1 PSMA7 PSMD4 PSMD5 PTEN PTPA PTPN11 PTPRC RAD51 RARA RARS1 RBM15 RPN2 RPS14 RPS3A RPS6KB1 RRM2B RTEL1 RUNX1 RUNX1T1 RUNX2 RUNX3 SAMD9L SEC23B SELE SELP SERPINA3 SERPINB2 SERPINC1 SERPINE1 SET SETBP1 SETD2 SF3B1 SH3GL1 SIGLEC5 SIRT1 SLAMF1 SLC17A5 SMC1A SMC3 SNAI1 SOX2 SPI1 SPN SRC SRSF2 STAG2 STAT1 STAT3 STAT5A STAT5B STUB1 SULT2B1 SUZ12 SYK TAL1 TCF3 TCHP TERT TET1 TET2 TET3 TFRC TGIF1 TGM6 THBD THBS1 THPO THY1 TLR2 TNF TNFRSF10B TNFRSF1A TNFRSF1B TNFRSF8 TNFRSF9 TOP1 TP53 TRIB2 TUG1 U2AF1 U2AF1L4 VAV1 VCAM1 VDR VEGFA VHL VWF WDR48 WT1 XIAP XPO1 ZBTB16 ZNF23 ZRSR2
Column: Table_2.XLSX-AML-MDS-Targets_of_Myelodysplastic_Syndromes_MDS_-derived_Acute_Myeloid_Leukemia_AML_AML-MDS; Table_2.XLSX-Overlapping_targets-Overlapping_targets_of_the_disease
Caption: 607 overlapping targets of MDS, AML and AML-MDS were obtained from the GeneCards database (**Supplementary Table 2**)  Click here for additional data file

Genes (96): ADORA2A ADORA2B AGPAT2 AKT1 AKT3 ALOX5AP ATR BRAF CA1 CA12 CA13 CA2 CA6 CA7 CA9 CALCRL CAPN1 CDK1 CDK4 CDK9 CFD CMA1 CRHR1 CTSL CYP19A1 EDNRA ELANE EPHX2 F9 FAAH FGR GABRA1 GABRA5 GRK2 GRM2 GSK3B HCRTR1 HCRTR2 HDAC1 HSD11B1 HSP90AB1 HTR4 IKBKB JAK1 KARS1 LGMN MAPK1 MAPK13 MAPK3 MARK1 MGLL MTNR1A MTNR1B MTOR NAMPT NPY5R NR3C2 NR5A1 P2RX7 PDE10A PDE3A PDE4B PDE5A PDE7A PDE7B PDE8B PDE9A PDPK1 PFKFB3 PGK1 PGR PI4KB PIK3CA PIK3CB PIK3CD PIK3CG PIM3 PLK1 PLK2 PLK3 PPIB PRF1 PRKDC PTAFR PTGS2 RELA RORC RPS27 SRC SYK TAOK1 TAOK3 TGFBR1 TTK TUBB1 ZAP70
Column: Table_1.XLSX-CDM_from_STP-Unnamed_1
Caption: possible targets of CDM and ASA were predicted by Swiss Target Prediction and PharmMapper (**Supplementary Table 1**)  Click here for additional data file

Genes (288): ABL1 ABO ACADM ACAT1 ACP3 ADAM17 ADAM33 ADH1C ADH5 ADK AGXT AHCY AKR1B1 AKR1C2 AKR1C3 AKT1 AKT2 ALB ALDH2 ALDOA AMD1 AMY1A AMY1B AMY1C AMY2A ANXA5 APRT AR ARG1 ARG2 ARHGAP1 ATIC B3GAT1 BACE1 BCAT2 BCL2L1 BHMT BIRC7 BLVRB BMP7 BST1 CA1 CA2 CASP1 CASP3 CASP7 CBR1 CBS CCNA2 CD209 CDA CDK2 CDK5R1 CDK6 CDK7 CES1 CFB CHEK1 CHIT1 CLK1 CMA1 CRABP2 CSK CSNK1G2 CTSB CTSF CTSG CTSK CTSL CTSS CYP2C8 CYP2C9 DCK DDX39B DHFR DHODH DPEP1 DPP4 DTYMK DUSP6 EGFR EIF4E ELANE EPHA2 EPHB4 EPHX2 ERBB4 ESR1 ESR2 ESRRG F10 F11 F2 F7 FABP4 FABP6 FABP7 FDPS FECH FGFR1 FGFR2 FHIT FKBP1A FKBP1B FNTA FOLH1 GART GCDH GCK GLO1 GLTP GM2A GMPR GMPR2 GNPDA1 GP1BA GPI GRB2 GSK3B GSR GSTA1 GSTA3 GSTM2 GSTO1 GSTP1 GSTT2B HADH HAGH HCK HDAC8 HEXB HINT1 HK1 HMGCR HMOX1 HNF4G HPN HRAS HSD11B1 HSD17B1 HSP90AA1 HSP90AB1 HSPA8 IGF1 IGF1R IL2 IMPDH2 INSR ITK ITPKA JAK2 JAK3 KAT2B KDR KIF11 KIT KYAT1 LCK LCN2 LGALS3 LTA4H LYZ MAN1B1 MAOB MAP2K1 MAPK1 MAPK10 MAPK14 MAPK8 MAPKAPK2 MDM2 MET MIF MME MMP1 MMP12 MMP13 MMP16 MMP2 MMP3 MMP7 MMP8 MMP9 MTAP MTHFD1 NMNAT1 NMNAT3 NOS2 NOS3 NQO1 NQO2 NR1H2 NR1H3 NR1H4 NR1I2 NR3C1 NR3C2 NT5M OAT OTC PADI4 PAH PAPSS1 PARP1 PCTP PDE4B PDE4D PDE5A PDK2 PDPK1 PGF PGR PIK3R1 PIM1 PLA2G2A PLAU PLK1 PNMT PNP PPARA PPARD PPARG PPCDC PPIA PPP1CC PRKACA PRKCQ PSAP PTPN1 PTPN11 PYGL QPCT RAB11A RAB5A RAC2 RAF1 RAP2A RARA RARB RARG RBP4 REN RHEB RHOA RORA RTN4R RXRA RXRB S100A9 SDS SEC14L2 SELP SERPINA1 SETD7 SHBG SHMT1 SOD2 SRC SRM ST14 STAT1 SULT1E1 SULT2A1 SULT2B1 SYK TEK TGFB2 TGFBR1 TGM3 THRA THRB TK1 TPH1 TPI1 TPSB2 TRAPPC3 TRDMT1 TTR TYMP TYMS UCK2 UMPS VDR WARS1 WAS XIAP YARS1 ZAP70
Column: Table_1.XLSX-CDM_from_PM-Unnamed_1
Caption: possible targets of CDM and ASA were predicted by Swiss Target Prediction and PharmMapper (**Supplementary Table 1**)  Click here for additional data file

Genes (96): ACE ACR ADA ADK AKR1A1 AKR1B1 ALPL APEX1 CA1 CA12 CA14 CA2 CA7 CA9 CAD CAPN1 CAPN2 CCR2 CDA CDK9 CHRM1 CLK1 CLK2 CLK4 CPA1 CPA3 CPB2 CPN1 CSNK2A1 CSNK2A2 DYRK1A DYRK1B DYRK2 ECE1 ERCC5 ESR2 FBP1 FDPS FEN1 FOLH1 FUCA1 FYN GBA1 GRIN1 GRK2 HAO2 HCAR2 HCAR3 HDAC1 HEXA HEXB KDM2A KDM3A KDM4A KDM4B KDM4C KDM4D KDM4E KDM5B KDM5C KDM6B KMO LCK LIG1 LTA4H MAP2K1 MCL1 METAP2 MME MMP12 MMP13 MMP8 NCEH1 NOTUM OGA P4HA1 P4HTM PAM PARP10 PARP14 PARP15 PIM1 PIN1 PRSS1 PTGS1 PTGS2 PYGL RNPEP SLC22A6 SLC6A3 SORT1 TDP1 TDP2 TK1 TRPM8 TYMS
Column: Table_1.XLSX-ASA_from_STP-Unnamed_1
Caption: possible targets of CDM and ASA were predicted by Swiss Target Prediction and PharmMapper (**Supplementary Table 1**)  Click here for additional data file

Genes (280): ABL1 ABO ACAT1 ACE ACP3 ADAM33 ADK AGXT AHCY AK1 AKR1B1 AKR1C2 AKR1C3 AKT1 ALAD ALB ALDOA AMD1 AMY1A AMY1B AMY1C AMY2A ANG APAF1 APCS APRT AR ARF4 ARG1 ARG2 ARHGAP1 ARL5A ARSA ATIC AURKA B3GAT1 BACE1 BCAT2 BCHE BHMT BIRC7 BST1 BTK C1R C1S C8G CA1 CA2 CASP1 CASP3 CBR1 CBS CCL5 CCNA2 CD1A CD209 CDA CDC42 CDK2 CDK7 CES1 CFD CHEK1 CLEC4M CLK1 CPB1 CRABP2 CRAT CSNK1G2 CTNNA1 CTSB CTSG CTSK CTSS CYP2C9 DAPK1 DCK DCPS DCXR DDX39B DDX6 DHFR DHODH DOT1L DPEP1 DTYMK DUT EEA1 EIF4E ELANE EPHA2 EPHB4 ERI1 F10 F11 F2 F7 FABP3 FABP4 FDPS FECH FGF1 FGG FKBP1A FKBP1B FKBP3 FOLH1 G6PD GALE GART GATM GLO1 GMPR GMPR2 GNPDA1 GP1BA GPI GSK3B GSR GSTA1 GSTA3 GSTM1 GSTM2 GSTP1 GSTT2B GSTZ1 HADH HAGH HCK HDAC8 HEXB HINT1 HK1 HMGCR HNF4G HNMT HPRT1 HRAS HSD11B1 HSD17B1 HSP90AA1 HSPA1A HSPA1B HSPA8 IGF1R IL2 IMPA1 IMPDH1 IMPDH2 INSR ISG20 ITPKA IVD JAK2 KAT2B KDR KIF11 KIF5B KIT KYAT1 LCK LCN2 LDHB LGALS2 LGALS3 LGALS7 LGALS7B LTA4H LTF LYZ MAN1B1 MAOB MAP2K1 MAPK10 MAPK14 ME2 MET MIF MME MMP1 MMP12 MMP16 MMP2 MMP3 MMP7 MMP8 MMP9 MTAP NDST1 NME2 NMNAT1 NMNAT3 NOS2 NOS3 NQO1 NR3C1 NT5M OAT OTC PADI4 PAH PAK6 PAPSS1 PARP1 PCK1 PDE4B PDE4D PDE5A PDPK1 PIM1 PKLR PLA2G10 PLA2G2A PLAU PLEKHA4 PMS2 PNMT PNP PNPO PPARA PPARG PPCDC PPIA PPP1CC PRDX5 PRKACA PTPN1 PYGL RAB5A RAB9A RAC1 RAF1 RAN RAP2A RARA RARB RARG REG1A REN RFK RHEB RIDA RNASE2 RNASE3 RNASE4 RND3 RORA RXRB SDS SELE SETD7 SNRPA SOD2 SORD SPR SRC SRM ST14 STAT1 SULT1A1 SULT2A1 SULT2B1 TAP1 TGFB2 TGM3 TK1 TNK2 TPH1 TPI1 TPSB2 TRDMT1 TREM1 TTR TYMS UAP1 UCK2 UMPS VDR WARS1 XIAP
Column: Table_1.XLSX-ASA_from_PM-Unnamed_1
Caption: possible targets of CDM and ASA were predicted by Swiss Target Prediction and PharmMapper (**Supplementary Table 1**)  Click here for additional data file

Genes (512): ABL1 ABO ACADM ACAT1 ACE ACP3 ACR ADA ADAM17 ADAM33 ADH1C ADH5 ADK ADORA2A ADORA2B AGPAT2 AGXT AHCY AK1 AKR1A1 AKR1B1 AKR1C2 AKR1C3 AKT1 AKT2 AKT3 ALAD ALB ALDH2 ALDOA ALOX5AP ALPL AMD1 AMY1A AMY1B AMY1C AMY2A ANG ANXA5 APAF1 APCS APEX1 APRT AR ARF4 ARG1 ARG2 ARHGAP1 ARL5A ARSA ATIC ATR AURKA B3GAT1 BACE1 BCAT2 BCHE BCL2L1 BHMT BIRC7 BLVRB BMP7 BRAF BST1 BTK C1R C1S C8G CA1 CA12 CA13 CA14 CA2 CA6 CA7 CA9 CAD CALCRL CAPN1 CAPN2 CASP1 CASP3 CASP7 CBR1 CBS CCL5 CCNA2 CCR2 CD1A CD209 CDA CDC42 CDK1 CDK2 CDK4 CDK5R1 CDK6 CDK7 CDK9 CES1 CFB CFD CHEK1 CHIT1 CHRM1 CLEC4M CLK1 CLK2 CLK4 CMA1 CPA1 CPA3 CPB1 CPB2 CPN1 CRABP2 CRAT CRHR1 CSK CSNK1G2 CSNK2A1 CSNK2A2 CTNNA1 CTSB CTSF CTSG CTSK CTSL CTSS CYP19A1 CYP2C8 CYP2C9 DAPK1 DCK DCPS DCXR DDX39B DDX6 DHFR DHODH DOT1L DPEP1 DPP4 DTYMK DUSP6 DUT DYRK1A DYRK1B DYRK2 ECE1 EDNRA EEA1 EGFR EIF4E ELANE EPHA2 EPHB4 EPHX2 ERBB4 ERCC5 ERI1 ESR1 ESR2 ESRRG F10 F11 F2 F7 F9 FAAH FABP3 FABP4 FABP6 FABP7 FBP1 FDPS FECH FEN1 FGF1 FGFR1 FGFR2 FGG FGR FHIT FKBP1A FKBP1B FKBP3 FNTA FOLH1 FUCA1 FYN G6PD GABRA1 GABRA5 GALE GART GATM GBA1 GCDH GCK GLO1 GLTP GM2A GMPR GMPR2 GNPDA1 GP1BA GPI GRB2 GRIN1 GRK2 GRM2 GSK3B GSR GSTA1 GSTA3 GSTM1 GSTM2 GSTO1 GSTP1 GSTT2B GSTZ1 HADH HAGH HAO2 HCAR2 HCAR3 HCK HCRTR1 HCRTR2 HDAC1 HDAC8 HEXA HEXB HINT1 HK1 HMGCR HMOX1 HNF4G HNMT HPN HPRT1 HRAS HSD11B1 HSD17B1 HSP90AA1 HSP90AB1 HSPA1A HSPA1B HSPA8 HTR4 IGF1 IGF1R IKBKB IL2 IMPA1 IMPDH1 IMPDH2 INSR ISG20 ITK ITPKA IVD JAK1 JAK2 JAK3 KARS1 KAT2B KDM2A KDM3A KDM4A KDM4B KDM4C KDM4D KDM4E KDM5B KDM5C KDM6B KDR KIF11 KIF5B KIT KMO KYAT1 LCK LCN2 LDHB LGALS2 LGALS3 LGALS7 LGALS7B LGMN LIG1 LTA4H LTF LYZ MAN1B1 MAOB MAP2K1 MAPK1 MAPK10 MAPK13 MAPK14 MAPK3 MAPK8 MAPKAPK2 MARK1 MCL1 MDM2 ME2 MET METAP2 MGLL MIF MME MMP1 MMP12 MMP13 MMP16 MMP2 MMP3 MMP7 MMP8 MMP9 MTAP MTHFD1 MTNR1A MTNR1B MTOR NAMPT NCEH1 NDST1 NME2 NMNAT1 NMNAT3 NOS2 NOS3 NOTUM NPY5R NQO1 NQO2 NR1H2 NR1H3 NR1H4 NR1I2 NR3C1 NR3C2 NR5A1 NT5M OAT OGA OTC P2RX7 P4HA1 P4HTM PADI4 PAH PAK6 PAM PAPSS1 PARP1 PARP10 PARP14 PARP15 PCK1 PCTP PDE10A PDE3A PDE4B PDE4D PDE5A PDE7A PDE7B PDE8B PDE9A PDK2 PDPK1 PFKFB3 PGF PGK1 PGR PI4KB PIK3CA PIK3CB PIK3CD PIK3CG PIK3R1 PIM1 PIM3 PIN1 PKLR PLA2G10 PLA2G2A PLAU PLEKHA4 PLK1 PLK2 PLK3 PMS2 PNMT PNP PNPO PPARA PPARD PPARG PPCDC PPIA PPIB PPP1CC PRDX5 PRF1 PRKACA PRKCQ PRKDC PRSS1 PSAP PTAFR PTGS1 PTGS2 PTPN1 PTPN11 PYGL QPCT RAB11A RAB5A RAB9A RAC1 RAC2 RAF1 RAN RAP2A RARA RARB RARG RBP4 REG1A RELA REN RFK RHEB RHOA RIDA RNASE2 RNASE3 RNASE4 RND3 RNPEP RORA RORC RPS27 RTN4R RXRA RXRB S100A9 SDS SEC14L2 SELE SELP SERPINA1 SETD7 SHBG SHMT1 SLC22A6 SLC6A3 SNRPA SOD2 SORD SORT1 SPR SRC SRM ST14 STAT1 SULT1A1 SULT1E1 SULT2A1 SULT2B1 SYK TAOK1 TAOK3 TAP1 TDP1 TDP2 TEK TGFB2 TGFBR1 TGM3 THRA THRB TK1 TNK2 TPH1 TPI1 TPSB2 TRAPPC3 TRDMT1 TREM1 TRPM8 TTK TTR TUBB1 TYMP TYMS UAP1 UCK2 UMPS VDR WARS1 WAS XIAP YARS1 ZAP70
Column: Table_1.XLSX-Overlapping_targets-The_overlapping_targets_of_CDM_and_ASA
Caption: possible targets of CDM and ASA were predicted by Swiss Target Prediction and PharmMapper (**Supplementary Table 1**)  Click here for additional data file

Paper: PMC8458633
